Paper: PMC8962562
Gene lists read by software from the paper's tables and supplementary files (Rummagene). Names were converted to human gene symbols, whatever the organism studied; row order is not kept.

Column: 13018_2022_Article_3081.nxml--Gene
Caption: the manufacturer's instructions and reverse transcription-quantitative polymerase chain reaction (RT-qPCR) protocols were as described [3**1**]  Primers sequence for real-time reverse transcriptase polymerase chain reaction (RT-PCR)GAPDHATG5BECN1LC3BULK1
Genes (5): BECN1, ULK1, GAPDH, MAP1LC3B, ATG5
